Paper: PMC10032472
Gene lists read by software from the paper's tables and supplementary files (Rummagene). Names were converted to human gene symbols, whatever the organism studied; row order is not kept.

Column: sj-xlsx-1-trd-10.1177_2633004021997447.xlsx-Sheet2-Human
Caption: sj-xlsx-1-trd-10.1177_2633004021997447 – Supplemental material for Animal and cellular models of microphthalmia  Click here for additional data file
Genes (97): POMGNT1, CHD7, POMT1, FREM1, CRYBA4, HDAC6, SHH, NDP, TMX3, COL4A1, YAP1, RAB3GAP2, SMG9, FAM111A, RAB3GAP1, TFAP2A, MFRP, PORCN, PITX3, SOX2, SALL1, RAX, CRYAA, FOXE3, POMT2, RBP4, FOXL2, GJA1, FNBP4, NHS, TENM3, FKRP, SMCHD1, SMOC1, PAX2, CRPPA, LRP5, KIF11, NAA10, C12orf57, BMP7, ERCC1, GLI2, VSX2, ABCB6, GDF6, RERE, SIX3, ALDH1A3, ATOH7, SMO, SRD5A3, CSPP1, PAX6, IPO13, GDF3, ERCC6, RAB18, TMEM98, RPGRIP1L, STRA6, SNX3, BCOR, FREM2, MAPRE2, FOXC1, SLC25A24, PQBP1, BMP4, PXDN, MITF, TUBB, SIX6, HMGB3, HMX1, PTCH1, PDE6D, ZEB2, OTX2, HCCS, TMEM216, TBC1D32, VAX1, MAB21L2, FRAS1, FANCL, PRSS56, ERCC5, ALX1, SALL4, CEP290, B3GALNT2, DOCK6, TCTN2, DAG1, FKTN, KMT2D
